Gene lists read by software from the paper's tables and supplementary files (Rummagene). Names were converted to human gene symbols, whatever the organism studied; row order is not kept.

Genes (15): CDH26, CDKN2A, DCC, DGKI, DISC1, DMRT1, GAPDH, GNA11, HOXB13, PGRMC1, SLIT1, TBX18, TBX5, TMEFF1, ZBTB3
Column: pone.0010338.s001.doc-0-Gene
Caption: **Table S1**  List of primers (ChIP-CHOP, COBRA, RT-PCR, cDNA cloning and promoter regions) used in the present study. COBRA primers were designed using Methprimer database (http://www.urogene.org/methprimer/index1.html).(0.11 MB DOC)  Click here for additional data file

Genes (54): ACP6, AKAP6, ANP32E, APBA3, ARF3, ASB3, ASNS, CCNB1, CNOT4, DCTPP1, DDX51, DNAI3, DYRK4, ESD, GSK3B, GTF2H4, H1-4, H2AC11, H2AC12, H2AC13, H2AC18, H2BC11, H2BC12, H2BC21, H4C5, IL11RA, LRP2, MDH1B, MEIS1, N4BP2L2, OTUD7B, PCBD2, PIK3R5, PISD, PSORS1C1, PTDSS2, R3HDM1, RAD51, RAD51AP1, RHD, RPL7L1, SKP2, SRSF1, SSBP1, TAFA2, THBS4, TRB, WDR33, WNT10B, WNT5A, ZBTB3, ZNF546, ZNF565, ZNF566
Column: pone.0010338.s002.doc-0-Gene_symbol
Caption: and **Table S2**  Chromatin from RKO cells were immunoprecipitated with affinity purified Dnmt3B antibodies or mock-immunoprecipitated. Precipitated DNA ranging in size from 0.6 to 3 kb were subjected to CpG island microarrary. The chromatin was cleared with pre-immune IgG and protein A beads. The precipitated DNA was dissolved in RIPA buffer and subjected to a second round of immunoprecipitation with the same antibody to minimize pull down of false positive targets. This DNA was then separated on an agarose gel and DNA from 0.5 to 3 kb in size was purified by using Gel Extraction kit (Qiagen), labeled with Cy5-labeled dNTP and hybridized to a CpG island library coated on glass slides. The same amount of input DNA and mock-immunoprecipitated DNA (with rabbit preimmune-IgG) was used as control. We selected only those genes for further analysis where the signal in ChIP DNA was greater than 2 fold compared to the control rabbit IgG signal.(0.16 MB DOC)  Click here for additional data file

Paper: PMC2861599
